Paper: PMC7285961
Source: Rummagene, which extracts columns of genes from supplementary tables. Genes are given as human symbols even where the study used another organism, and not in the table's order.

Column: mmc2.docx-0-Gene
Caption: most validated genes in bovine studies in our analysis is included with this manuscript (**Supplementary Table 1**)  Supplementary Table 1Ten most validated genes in bovine RT-qPCR studies, ranked by their usage over the total of genes
Genes (9): ACTB, SDHA, RPS9, EIF3K, ATP5F1B, PPIA, UXT, GAPDH, RPS15A
